Paper: PMC13537237
Source: Rummagene, which extracts columns of genes from supplementary tables. Genes are given as human symbols even where the study used another organism, and not in the table's order.

Column: sciadv.adx9868_sm.pdf-1-Unnamed_0
Genes (6): ADAM12 ASPN COL1A1 CTHRC1 POSTN TGFBI

Column: sciadv.adx9868_sm.pdf-2-Upstream_Regulator
Genes (30): ATF4 CREB1 CTNNB1 EPAS1 FOS FOXO1 FOXO3 FOXO4 GLI1 HIF1A HTT JUN MRTFA MRTFB MYC NKX2-3 NPM1 NUPR1 PPARGC1A SMAD3 SMARCA4 SP1 SREBF1 STAT3 TP53 TP63 TP73 TWIST1 WT1 YAP1
